Source: Rummagene, which extracts columns of genes from supplementary tables. Genes are given as human symbols even where the study used another organism, and not in the table's order.

Genes (933): HIC2, RNASET2, TRAPPC9, DYDC1, RFC2, RGS17, MAP1A, C1QL2, EIF2AK4, TDRD7, BICD1, CACNA2D2, MAP6, ESCO2, MAPK8IP1, ARID5A, STXBP5L, YIPF1, KIF21B, NALCN, ARNT2, NAV1, DNAI2, LYN, CREB5, E2F1, PPP3CA, ADGRD1, NAB2, ANXA11, CCNE2, SENP8, PEX7, KIF23, MAJIN, AGL, CDC6, CABCOCO1, DDIT4, SAMD12, CAMK2N1, PROM1, ANKRD16, BECN1, CLMN, GABRB3, TRAM1, INSIG2, GRHPR, LCP1, GAB2, GINS2, CLSPN, HECTD2, RPS6KA1, RFX2, ADCY2, KCNQ5, ITSN2, GBX2, CDC42BPA, MBLAC2, DIPK1A, ID1, SCG3, NEUROD1, ADM2, SMOC1, UHRF1, LOXL3, PID1, ID2, TIPE1, MCM2, TASOR, KLF4, ANAPC11, SCCPDH, RTEL1, TALDO1, ATAD2B, CCDC18, CTNNBIP1, GGA2, CD276, P3H3, FANCC, EDARADD, SMOX, RBL1, CPNE8, SPATA2L, ACTN2, DBN1, PIN1, TRMT13, TOPBP1, CCDC39, GALM, PAK5, DTD2, TRABD2B, UBXN2B, TMPO, CCDC13, SPACA9, SP5, SPMAP2L, DNAAF4, SMIM8, DCLRE1B, FAM78B, GTPBP6, ATE1, PASK, FGFR1OP2, PLAGL1, SDR42E1, HDDC3, LIN37, MAD2L2, TIMELESS, HELLS, PCNA, SAT1, RIMS4, DPH7, SQOR, SPATA22, FAM171A2, CACNB4, FMN1, SAMD11, CDCA7, DEPDC7, ACAP3, STXBP6, E2F8, LRP4, CHD1L, MAPK15, COBLL1, C1QC, CHTF18, AMN1, CACNA1F, TACC2, CAV2, DIAPH3, HABP4, NUDT5, OAT, EXOC6, RAB31, SLC35D2, TMEM35B, TMEM171, NSMAF, CD74, CFAP418, IQUB, TNFRSF11A, PAPOLG, USP1, PAPSS2, ZBTB20, FBXO5, KDM3A, DNAAF8, ME2, DYNC2I1, TUBG1, UAP1L1, LYRM7, RGN, SYNM, JMJD7, CSAD, UBXN6, STYXL1, ADAP1, SMAD9, BASP1, CFLAR, ALCAM, HYI, PGM1, GPR88, NTAN1, TUBGCP2, EFCAB10, FIGN, TWIST1, PREB, LUZP2, IL17RD, CAPN1, ACYP1, MAP9, HOXD11, RPA2, NMRK2, CPEB2, PTPRF, SCRN1, SEMA4G, POLA1, NUB1, MAP2K5, DDIT3, TOR4A, CMKLR2, HOXA9, IFT22, TCF24, MXD3, PRR7, CHRNB2, INO80D, VSNL1, CIB3, RAD9B, CD63, FAM149B1, ANTXR2, HASPIN, NECTIN1, ESRRG, CCNB3, EVC2, LY75, SLC29A1, LAMB2, UVSSA, GINS1, PSRC1, YPEL4, LRRTM3, E2F7, KIF9, LRP1, ISOC1, TUSC3, GCNA, CENPV, SPINT1, FGD3, KGD4, NDRG4, VSTM5, KIFC1, MUTYH, KIF13B, FNDC3A, CCDC148, SOCS4, TVP23A, RNF208, CPEB3, CNTF, NME5, SLC39A1, KCTD21, RAB28, MANSC1, GRIA2, GDAP1L1, LINGO1, ALKBH3, TUT1, DCLRE1A, FEN1, TLX3, ANXA5, MUC4, G0S2, DYNC1I1, MPND, NKX6-1, UNG, KIAA1328, CDC20, NKX6-3, GCNT1, KPNA2, CDC7, BNC1, EXO1, NIT2, FRMD4B, DONSON, NUP43, RALY, DCK, NHERF1, RIC3, IFITM10, RFWD3, MSX1, CHAF1B, WDR6, FGFR1, ACOT9, OLAH, RELT, DRC11, ODAD2, STK35, DNA2, MAL, TM2D1, CA5A, AHCY, AMIGO1, CHAC2, ZBTB38, RUFY1, GALK1, TBX2, SPA17, CEP192, SLC7A11, ANKRD37, S100A11, SHPK, TBXT, ALMS1, TCN2, PIK3C3, HAUS6, NUDT6, PLBD1, GABRA5, TOM1L1, RCAN2, MAFB, POLD1, NKX6-2, OPN3, GPR155, LOX, ITPKA, HSBP1L1, PRUNE2, UBE2T, ATF3, SLC36A4, RAC2, FBLIM1, TEAD4, TP53INP1, FLNC, ANKRD2, GDF15, TMEM51, ATAD5, NCAPD2, FABP3, NSUN7, CBLN2, DUSP4, IQCB1, AJAP1, MYB, SATB1, CFAP53, SLC43A2, STK32C, PHLDA3, LSM2, BARHL2, CAMK2G, HDHD2, ZNF511, FN3K, NMU, SDC4, TMEFF1, DISC1, ETFRF1, HMX3, CDC45, ARHGEF2, PIEZO1, MTCL1, PLEKHG4, RNF207, SLC2A4RG, HK3, MCEE, MCM10, SLC38A1, ATXN10, CEP68, CGAS, SLC39A8, IQGAP3, PTGR2, DLL1, PPDPF, WDR35, GJA1, VGLL3, POLA2, CGRRF1, CALCB, VPS37D, MYO3B, AK9, INKA1, RECQL4, TMTC2, CCDC146, C1QB, PARP11, DCDC2, PFKL, NIN, DTL, SH2B2, PRIM2, LRRC23, CRYGS, MICALL2, CFAP91, MYBL2, PRDM13, MDGA2, ELMO1, NUDT1, UNC79, HNRNPL, GUCY1A2, CXCR4, IFI35, ZFYVE19, FAM181B, TEX30, BTG2, CFAP410, ZMYND12, SIDT2, WDR86, SSBP2, TMEM144, ECI2, SLC25A43, FBXO44, ZGRF1, GPR135, GJA9, FKBP5, PLGRKT, CTBS, SLC44A5, ACSS3, CKB, FAM171B, SHOC1, TBC1D1, KATNAL2, HS3ST2, NCAPH, TAX1BP1, MREG, CCDC40, MBD4, SLC43A3, CADM1, TMEM71, RHOU, JDP2, EGR2, DLGAP2, SPI1, ULK2, RRM1, ABITRAM, PRIM1, FAM161A, CSRP2, ORC4, MCOLN3, CUX2, SUPT3H, TMEM255A, SHMT2, UBA7, TSPAN6, CFAP43, PLA2G4A, ARL4C, EDRF1, IFT88, ZFHX4, EAF2, CFAP58, MORN5, KIF1A, PHYKPL, CHRNA5, TMEM17, ASCL4, OAF, RRM2, PENK, MKI67, PCGF3, MCM4, PNPLA4, PLA2G12A, ARL15, SPRTN, LZTFL1, ISOC2, SLC24A5, FANCA, FOXO6, RPA1, MRAS, DNAAF11, AMACR, DPYSL4, MAPRE3, GNMT, LYSMD4, MXRA7, SOX21, RWDD2A, ONECUT2, EPB41L4B, CEP43, BRIP1, CCDC152, SLC20A1, SGCG, BMP6, LFNG, RNF2, TES, SUV39H1, SFMBT2, DNAAF6, EFHC1, CREB1, VDAC1, XRCC3, TIAM1, FSIP1, NOCT, PRKCG, PKIA, SSH3, ALKAL2, CASP6, CDO1, SACK1H, KIF15, BLM, NEXMIF, DNAAF1, NOTCH2, PPP1R3B, VAX1, PRRC1, TCTN1, TRIM25, NCAPH2, FN3KRP, ONECUT1, TEX11, GINM1, PRR11, PUS7L, ITGB8, IER2, FKTN, FAM221A, NDST4, PTPN21, DUSP19, RIPOR1, SNX9, MGME1, PITX2, KIF3B, TBC1D32, KLHL42, ERCC8, MAPT, PRR18, IMPA2, RIDA, TSPAN1, JCAD, APEX1, KLF3, SLC37A4, PHLDA1, KYAT1, FKBP11, MCM7, GAS2L3, NAPEPLD, RAB20, DAW1, SARM1, CNTRL, DYNLT2B, ZFP36L1, TCF7L1, RNF38, DNAJC9, FSTL1, MAP2, SIX3, PSD3, SLC16A6, CNGA3, CDT1, TMEM154, PACRGL, ARL6, KIF16B, CTPS2, DUSP8, BARD1, DIRAS3, NR4A2, RHOG, SYNE2, CHST13, DNAL4, ITM2B, LIG3, CPT2, KDM5B, MSRB1, PRRT1B, RASSF1, FAM163B, FANCG, ZNF367, NACAD, FEZ2, NT5DC1, CARD8, BHLHE41, TP53I11, TGM1, DHRS11, BRME1, HEY1, CARMIL1, SHMT1, EEF1AKMT2, LSM10, ENKUR, ID3, PDGFA, REEP6, HORMAD2, PRXL2C, PMF1, RASL11B, PABPN1L, CCDC30, SKA1, PLP2, PPFIBP1, PIM1, RBBP7, AK3, TOB1, MEIG1, MAP4K5, NEIL1, RAB19, MYBL1, MAST4, OSGEPL1, DNAJC14, ECE1, CDCA3, IFT20, ALDH1L2, ITGA4, DHRSX, MIS12, SPC25, PLEC, RUVBL2, CASP2, PARD6G, ITGB5, BRD3OS, TOM1L2, SENP1, DLX5, KIAA1671, TPST1, NIPBL, P2RY1, HES4, GPR63, LRRC72, CHAC1, DNAI1, STK17B, LRRIQ1, EFHD2, TRIM54, FAM151B, STKLD1, PKP1, JHY, CCND3, PODN, ARID2, LGALSL, IRX6, TRADD, EGR1, RELB, CES2, GIPC3, PCP4, SRR, AFMID, KLHL26, N4BP3, DUT, BMP7, LPIN1, CLN5, CLDN1, FANCI, MLC1, COL4A6, CENPS, CCDC62, FBXO4, RGS9, TCF4, CFAP161, RBPMS2, COL5A2, TOR2A, HSDL2, ANKRD13B, CRYL1, ANXA7, SLC7A3, NDRG1, RSPH1, RFC1, SESN3, AAAS, NR3C1, COL18A1, JUN, ZCCHC24, NR2F2, LOXL4, ATP11C, ESRP1, ASCL2, IFNGR2, RTN1, UBE2J1, POLE, BRSK2, PLEKHG3, CHEK1, SIRT5, AVPI1, SRGN, INSYN2A, TUB, JMJD4, ATOH1, E2F2, TBC1D7, ERICH5, AKNAD1, SPINK2, CBLN1, POLD3, GSR, BBIP1, HOXC4, APOF, ASPNAT, HEXA, ANKRD31, HMGN2, USE1, SLC6A20, MSC, CEP164, ITFG2, POLD2, PLLP, RASGEF1A, TTYH2, PTPN13, LY86, ADAT1, PHAX, NRSN1, TMEM82, LIN7A, NTMT2, DHTKD1, LTBP1, CCDC82, CRYM, PJA2, OGDH, CASP7, SEPTIN12, ZDHHC23, BLTP3A, PPM1L, GPC3, CEBPD, PXDN, CD40, IP6K2, TSPAN4, MCM3, WDHD1, FANCD2, CDK2, HES1, RHOF, FOXM1, RAD9A, TMEM128, RFC4, MCM5, ALG11, ENHO, OSBPL3, CCDC138, CPEB4, ESPN, HDHD3, STING1, DMD, ANKRD55, EXOC1L, VLDLR, PLEKHH2, TPGS2, TMEM38B, CELF2, ASCL1, TGFBR3, GCH1, MMP9, ASAP3, FHIP1A, KNTC1, STRA8, KLB, PMVK, BICC1, PTF1A, MRPL53, FRMD6, TNS3, GIPC2, BRICD5, BBS4, B3GNT5, PRRG3, PTTG1, SPECC1, GPC1, TFEB, GPR85, IER5L, CFAP57, STC2, ADPRH, IRAG1, CTSK, INPP5K, PDE7B, KIF24, CDON, CSF1R, MPV17L, FARP1, LMNB2, CCDC181, ITGAV, MTHFD2, PDCD4, CXXC5, NKIRAS1, CHTF8, TYMS, ENTREP3, VOPP1, TK1, DNAH3, KIAA1958, SORD, DNAJC21, VWC2, POLH, HTR1B, RETREG1, NMRK1, RNLS, SOX9, BRCA1, CFAP65, ESRP2, ZNF414, FAT3, SMURF2, RESF1, CSF3R, PLA2G3, GRM4, FOXP3, IL2RG, SLC25A38, STIL, RHOQ
Column: mmc2.xlsx-Table_S4_-_zGC2_DEGs-Gene

Genes (1029): TMEM109, ANXA5, HEXB, NFIL3, CADPS2, PCSK2, TPM2, TRAPPC13, UNC13B, CENPO, MRPS26, IL13RA1, LBR, GRIA4, HMGN3, GINS2, ROR2, RGS10, LYRM7, KIAA0753, PGGT1B, NDRG1, CHAF1A, XKR4, LURAP1L, MRPS27, TRABD2B, PIP5K1B, ZFPM1, MYL3, EIF4H, HOMER1, FAM169A, CDCA3, LMX1B, SLITRK2, ZGRF1, ALDH18A1, RNF212B, CENPW, ERCC6L, MSH6, GINS1, CDC37L1, SNN, B4GALT6, SPAG5, TOX2, TOPORS, PABPN1L, NEIL3, BARD1, SOX3, YWHAZ, IRF6, SLC43A3, ZRANB3, GTSE1, ZBTB42, POLG, BORA, EGFR, RGP1, ZFAND5, MAST4, PHAX, CENPI, ATP6V1A, TIPE3, CAMK4, PLCH1, DRD4, FUT9, ERMP1, SPATA20, OTX2, CCDC171, SERTM1, CIT, WBP1L, EPB41, EYS, KIF18A, LRRCC1, ELK4, DEPDC1B, DEK, NFIB, GRIA2, AARS1, SHCBP1, GOLPH3, GNG10, ABHD1, RAD1, PPP1R2, CENPL, RRM1, CELSR2, MAFA, H2AZ1, PRMT2IP, HTRA1, HEBP1, TERF1, RFC4, SOX9, SERINC5, ALDH7A1, JADE1, TUBB2A, RTTN, CENPH, ZBTB7C, CEP152, PSME3IP1, HJURP, TBCA, PCP4, LIG1, DNAJC9, DDX11, POC5, HSPG2, RFC2, RNLS, LHFPL2, ORC6, NPL, ABHD17B, CEP112, AP3M2, MCPH1, NCAPH, FECH, NAPRT, TMEM175, TESC, ORAI2, REEP5, TOR1AIP1, ABCB8, ACADSB, ATP8B1, SLC7A5, HS6ST3, PTS, PLEKHM3, SEMA4D, MCM4, SHROOM3, BHMT, NTN3, RPP25L, PPIC, POMT2, CRIP2, FBXO32, BRCA2, SPDL1, FAM163A, SPC25, H2BC17, ATAD2, ATPAF1, MIF4GD, SLC30A5, PTPN21, GMPR, TMEM174, DUT, CBLN1, ZNG1A, WDR36, VAX1, TARS1, DDX4, ATG13, MARVELD2, FANCG, PRR11, ANO6, NR2F1, SMARCD1, CDK2, EPDR1, ZBTB20, TRIP13, MATCAP2, AGGF1, TMEM161B, MSH3, RFK, LMNB1, FANCE, TMEM238, ADAMTS6, ARID5B, WDR70, NPRL3, MARVELD3, TM2D1, CERT1, RMI1, HYCC1, C4A, CDC7, IRX3, GPR12, CGAS, GNAQ, CFC1, USP40, SRSF4, PEMT, FBXL20, SIVA1, TOP2A, SECISBP2, TNFAIP1, IL1RAPL2, GJB2, MCM3, CWC27, METTL22, NUSAP1, SPTLC1, MCM5, SUZ12, PKIA, CERCAM, MCM10, APMAP, TRIM35, DSCC1, GCNA, CENPT, GALNT3, TMED8, CENPA, CRYM, NSF, SLITRK4, CHAF1B, MEIS2, SNX10, IQGAP2, SRPK2, HAUS3, NAV1, HIVEP3, TMSB4Y, SUB1, DCP2, TMPRSS6, ERCC8, EBF1, KCNK13, UBQLN1, TP63, MED18, INSIG1, PGM2L1, MCM6, ARB2A, NDC80, HEBP2, EPB41L4A, FXN, STARD3NL, DHX29, ATP8A1, RPA1, HAS2, CBX4, LEF1, QPRT, RAD52, NANOS3, RASSF9, LIN7C, NAA35, PTPA, PLPP1, GLUL, APBB1IP, PPIP5K2, INSYN2A, LCLAT1, EPHA3, HABP4, UNCX, AMACR, FABP7, YTHDC2, RRM2, SHISA5, PPP1CC, E2F1, ATP10B, EFNA5, MYL12A, LSM7, LDHA, NTS, LAMP2, PPP2R3B, NUP160, FNDC3B, SACK1F, CLSTN2, TXN, ENC1, PATL2, KIF14, PAIP1, CORO2A, MRPL17, MTMR9, GTF2H2, E2F7, CETN3, TF, GLDC, SUSD6, LRFN5, BRIP1, FBN3, MIS18A, KCNQ2, MAEL, FBLN1, LCT, THNSL1, RPS6, PRSS12, ZCCHC7, CDON, TRMT10B, CDC14B, FGFBP3, MYBL1, CCM2, DNA2, RIOK2, FSTL1, BTF3, BFSP2, TTC39B, FRMD5, SMIM15, PYCR1, ERCC6L2, HIPK1, SOX2, SMC1B, B3GALNT2, TNFRSF14, KANK1, EDIL3, KGD4, ACTC1, GRIK3, CLDN1, DHX34, METRN, FBXO7, CCDC112, ESRP1, MYBL2, USP49, ACSS2, PJA2, TMEM132E, ERI2, BMP3, H2AJ, ADAD1, LARP7, AK1, ANKRD10, AP3S1, TICRR, SACK1D, SMC5, TK1, TLN1, PLAA, CLTA, CENPS, MT-ND3, FER, FBXO4, MYL6, MELK, EGLN3, EPN3, HOOK3, PCBD1, CA9, TERT, TLCD3A, CDK7, RCL1, PLPPR1, FBXL16, BIN3, PTHLH, KNSTRN, FOCAD, C2CD3, SLC68A1, DONSON, SUPT3H, HTR7, BRCA1, KNL1, RPL17, TMC1, LITAF, KIF23, SLC25A34, PCBP2, HIC2, DCTD, BLNK, SLIT3, TENM4, DTX1, DIMT1, MIXL1, SNRPC, PLIN2, ITGAD, RAI14, HMGB1, FOXI2, VWC2, KIF2A, COMMD10, WDHD1, ARHGEF6, MYH7, CCDC15, DGKZ, FBXW11, PIK3C2B, CD164, JPH1, NKX6-1, SASS6, RARRES1, GFM2, SQLE, F2RL1, SMC4, ATP11A, MLLT3, NUAK2, HSDL2, GGH, GPT2, ARSB, FSBP, SFR1, YWHAG, OSMR, WNT9A, ACSS1, CHL1, PHTF2, SNCAIP, ABR, SMAD7, INPP5E, RASGRP1, H4C9, LMBRD2, ENOX1, FANCB, PSMC3IP, SKA3, MDM4, PTAR1, FEN1, DNAJC21, NES, SEC11C, ATP2A3, BAZ1A, BICD2, SMOC2, HACL2, CNTN6, MSMO1, VRK1, ASNS, TMED7, H2AX, MCCC2, ALDH1A2, NUP155, MPZL3, MAOB, MAFF, CSMD3, CCDC82, DHCR7, UTP15, KIRREL3, CLSPN, KCNH2, DCTN3, RFX3, ZIC5, STN1, PCDH1, C9orf85, M6PR, DNAJC25, MTBP, LYSMD3, SSBP2, GHR, GTPBP2, DIRAS2, POLE, RPS23, PITX2, HASPIN, RAD54L, TMEM41B, TENT2, SFRP2, VSTM2A, CYP26B1, FANCA, VCL, E2F8, VCP, CFAP119, CENPQ, RNPEP, ASRGL1, NSA2, KCMF1, ELOF1, TRA2B, FAM174A, DIPK1B, TES, SYTL4, ABCA1, CCNH, DTWD2, REEP1, LANCL2, AK3, CHEK1, BORCS7, CEP55, AUTS2, PCDH17, PSIP1, FANCI, DKK3, RNF20, TMEM121, SNX24, BRD10, CDC6, RICTOR, PKNOX2, DGUOK, TACC3, IL18, CEP135, AURKA, OGG1, SLC35D3, EPAS1, NCAPH2, PTPRU, PODXL2, PHGDH, SPECC1, FAAP100, MMP17, PPDPF, PELO, TNFAIP8, SRFBP1, CENPK, NXNL2, INCENP, SYNRG, NCS1, BRIX1, GSTT1, TDRD15, ANLN, CEMIP2, THBS4, PRTG, RPP30, PEX10, PTGR1, LIN28A, KDM4C, FRS3, MMS22L, TNS1, PCMTD2, SMAD9, PLK4, SLCO4A1, NOL6, CENPU, RNF19A, PTCD2, ANKRD31, PNPLA6, RBM15, SEMA6A, EIF4E3, IRX1, TRIM2, WTAP, BCL11B, PTGER4, GFUS, TMTC2, DHFR, ONECUT1, LIN9, ELOVL7, ATAD5, LONRF3, NGFR, SLBP, NR4A2, DDX17, KIF21B, KCNJ2, TJP2, POLN, KIAA1549L, KALRN, GSDME, PCMTD1, FOSL2, UBE2C, XPA, IPO8, TXNL1, SPOCK1, SLC24A2, MTREX, CDH20, CENPN, NECAP1, SVIL, MCM2, MYCBPAP, KLF9, PPP1R9B, SDC2, INIP, MTHFD1L, MAP6, JAM3, ROCK1, PENK, PRKG2, RAD51, RASGRF2, NASP, SLF1, CHD1L, CDC45, EGFLAM, TSTD2, RHPN1, SGTB, NADK2, NLN, GEMIN8, CIC, RNF2, INPP5F, BBOX1, DNAI1, CDC42SE2, GNG11, TFAM, STAT5B, BGLAP, VGLL2, RFC3, SCN5A, DPP9, ECT2, MIS12, TTC33, PRKAB1, TSC1, SGO1, TNNC1, FHIP1A, TGFB2, CNP, PARP8, RTKN, UHRF2, ATG10, PLEKHH3, GLTP, STXBP1, MYB, OSTF1, IFT74, FBXO5, ZNF367, RPH3AL, NCAPD2, PFKP, PID1, NIPAL1, TDRD6, HPSE2, MTCL2, NPR3, KIF18B, GCHFR, CEP192, TINAGL1, APLN, LTBP1, CA10, UBAP2, TMEM167A, RTEL1, RNF26, ENTREP1, C1GALT1, E2F2, ABCA5, NMRK2, HVCN1, PUM3, NKX2-3, XRCC4, CORO6, SIX3, SLC38A9, LGALSL, MVP, PPWD1, KIF24, NMRAL1, POLR1E, FOXG1, KAT2A, CPAP, HHEX, HSPB1, TIMELESS, LZTS3, RAD18, NSMCE3, NCAPG2, EXOC2, RFC1, IPO11, TOPAZ1, TMPO, BLM, KIF11, ZIC1, DIP2B, RPA3, CLDN3, TBC1D2, DPYSL3, OPHN1, CTH, PRIMPOL, SFXN1, POLA1, FANCF, GRHPR, DTL, MIS18BP1, ESCO2, IBTK, KPNA7, RASA1, CHSY3, MAD2L1BP, FCHO2, GMNN, INPP5K, CCNO, MASTL, TOMM5, CPEB2, GOLM1, GPC6, ID3, RAD54B, CHTF8, SAPCD2, LMCD1, UNG, SETD9, COQ9, TUSC1, FOXP1, RFWD3, ID1, PFKFB3, GADD45G, RSPO3, TYMS, SLC46A2, COL26A1, SLC33A1, DIAPH3, NET1, CDT1, TMEM43, KIAA0825, HSD17B4, SMUG1, EN1, SDS, RHOV, KNTC1, IGF1R, STK31, SRP19, PALM2AKAP2, EXO1, CBLN2, ORC1, IGFBP5, TMEM47, GTPBP1, FEM1C, MRPL50, DCXR, PRIM1, NDUFAF2, CLEC5A, CDCA7, ACTR3, COX7C, ARSK, ALDH1L2, EBF2, HS6ST2, EME1, KCNK5, CHID1, CDCA2, ELP1, ISOC1, CARNMT1, SMPD1, EDNRB, CCNE2, TBX6, FNBP1, CENPC, TOPBP1, SYTL1, DNM1, UHRF1, AMY1A, AK6, APTX, CAAP1, CISD3, HAUS1, CKAP2, PAICS, PRIM2, ZBTB25, EMB, TRAIP, RHNO1, NCAPD3, CBLB, DLC1, PLCXD3, CNTLN, ZDHHC15, LRRC7, CENPP, CIP2A, SCNN1B, MBP, DAB1, KCTD20, ARF6, NID2, SLC22A23, ONECUT2, PCMT1, ZSWIM6, ZNF555, FAM168B, TP53INP1, SREBF2, CTXN2, STC2, DPP6, NDUFS4, ACP6, RASEF, MRPS30, ZIC4, FGFR3, FBXL17, FKTN, MBLAC2, SCRN2, HAT1, CCDC125, SAP30, SLC39A5, BAHCC1, LSM3, PTPN5, ZNF703, PDE4D, CBS, WDFY1, REC114, WDR76, APBB1, COL3A1, MKI67, LMAN1, ADGRB1, CDO1, CPAMD8, SVEP1, RBL1, PTMS, EVC, TUBA3E, BCAT1, GMFB, TMEM86A, LIPA, S1PR3, ADA, ALKBH3, LIN54, PRKACA, ERBB4, TMLHE, ARHGEF9, NELL2, DNAJA1, NAV2, ARHGAP15, SCNN1A, TFPI, KIFC1, SCAMP1, SVIP, COL12A1, PROK2, LSAMP, SMPD3, PSRC1, B3GNT4, SMYD5, GPRC5B, TMOD1, PADI1, FDFT1, KIF15, NTM, TRABD2A, SMC2, MEF2B, OLAH, DDX43, DGAT2, APC, SHANK2, TRIM58, CXCR4, CDKN3, NEXN, TMEM218, LDAF1, RNASET2, HAUS6, CSRP2, RACGAP1, ATF3, NUCB2, KYNU, GLI2, ACBD7, SOWAHC, RUFY3, ARHGEF39, ACAA2, YWHAH, CACTIN, NTNG1, COL24A1, EAF2, QRICH1, DDHD2, NTRK3, GIMAP1, AMN1, GRIN2C, ABHD12, NCAPG, PCNA, SMIM7, TRIM36
Column: mmc2.xlsx-Table_S7_-_cNAd_GC_DEGs-Gene

Genes (829): MAB21L2, TBXAS1, RASSF8, CCNY, ATP11A, AKAP11, RAB15, TENT5A, PELI1, RRAGD, GOLM1, ITPK1, SHPRH, HPS3, HIF1AN, PM20D2, LNPK, TDRD6, WTIP, CFL2, USH2A, DNAJC22, DGKD, SLMAP, PRLH, PCGF5, PCF11, ERCC5, GEMIN6, SYT9, DNAH3, NES, EDF1, FEZ1, MGAT5, FDPS, HEATR5B, DENND1B, GLTP, GLIS2, CSMD1, XRN1, RDH14, ZNF827, ABCA1, ID1, MAPK9, SH3PXD2A, BIRC5, MYCBPAP, ZIC2, PLEKHH3, IMMP2L, METAP1D, DYNLT2B, IDH1, RPH3AL, MTR, S100B, GNG10, MAML2, CDK5RAP3, RAI14, KCNA3, NOTUM, MTUS1, PCTP, RNF146, EFNA5, ZNF704, RFFL, PPP1R14C, FTO, DLC1, IL1R1, GFRA3, SDS, PDE7B, EAF2, RBMS3, CCP110, CRACD, PHGDH, DPCD, IKBKE, ATP8A1, GLB1L2, METRNL, COQ3, SSH1, KCNH1, BCL6, SHD, RFK, HHLA2, TMED8, LMBR1, KIF2C, ZBBX, HSPB9, ELAVL2, SPCS2, NEDD9, CFD, PMAIP1, ZIC4, PTTG1, TMEM218, LRATD1, RWDD2B, GPR162, ARID5B, HIVEP3, SELENOO, SLC37A1, NMNAT1, PDE3A, AMPD3, RAP1A, RETREG1, SLC25A43, EPHA3, ZDHHC15, CEP250, BMP7, CARHSP1, NRP1, RESF1, SUGCT, STK31, SNRPA1, PGF, SLC8A1, RNF8, USP31, ANXA7, EZR, NUF2, MT3, SAMD3, RHOU, SCYL2, ING3, RERGL, CNTNAP2, FGF12, LONP2, MAP1B, KLHDC1, IPO8, GRIA2, APMAP, CMTR1, BCAR3, CYP26B1, MDGA1, MAP3K9, STAT5B, BDNF, ACSL6, NEURL1, NTS, BEND6, LOX, VCL, H2AX, DOK6, PAQR8, SDC4, DACH1, NXPH2, AP4E1, LRFN5, SGK1, UTRN, GNG2, RAB43, KIF3C, UGCG, CYB5R3, STK17A, BTC, CSRP1, ZNF385B, MDGA2, F3, CDH20, RASGRF2, COL3A1, FLRT2, SFT2D2, PPP1R21, IGFBP2, GPC6, ARHGAP11A, ITGA6, DOCK10, DMRT1, ZEB1, ARL4C, IRF6, U2SURP, PLAC8L1, PGR, ARF1, CIAO2B, FYCO1, RAX, RASSF3, TSLIG3A, DRD4, SLC6A2, SLC35D3, C1orf226, KDM4C, QTGAL, TLX2, ENPP6, PPM1B, CKS2, KLF7, ZIC3, FKBP1B, CHD2, PTPN5, SMC6, CUTA, PCBD1, ADRA2B, MAPKAPK3, PARVA, NANOS1, C4A, CD164, DNAJC28, ROBO1, TK2, ENKUR, FARP1, TPX2, WEE2, RASL10B, ABCB5, PRPH, USP20, KCTD8, PXDN, HNRNPDL, GFRA1, FMN1, KDM7A, PPP1R26, MYT1L, SH3GL3, SPTSSB, NMRK2, PPM1M, FECH, NSMCE3, LRFN2, GAREM2, SFMBT2, CDK1, TYSND1, SCNN1A, SYCE2, NCKAP5, OSCP1, CLEC16A, RASGRP1, ARHGEF5, SGCZ, BICRAL, UBXN7, SEC61G, GCHFR, H3-3B, ATAD2B, TFPI, EFNB1, ERBB4, ONECUT1, C14orf132, PEX2, NDST3, BBOX1, POLD4, INKA1, RAB3IL1, ADGRG6, SKIC2, GULP1, ZBTB37, STX7, DYRK3, ELF2, THNSL1, RAVER2, STEAP1, ARHGEF12, CILK1, OSTM1, TGFB2, CXCR4, MYL6, RAB26, TOX2, AAK1, COL14A1, SENP6, PAF1, ATP6V1G1, CBLB, ADAMTS17, LDHA, DIP2C, LONRF3, SFT2D3, PRKACB, TERF2IP, PTCH1, CRABP2, GAS1, PLK1, COTL1, SVIL, RNF150, CDH15, ZIC1, NUMBL, CEP20, MAN2C1, TANC1, RECK, IFI27L2, TP53I11, ADCK1, CD82, PEAK1, VPS37D, MSRA, VIT, RND3, CPNE4, TUBB2B, ROBO2, LIPA, PITPNC1, RBM14, SYT14, SCP2, PTPN3, SERTAD4, MSL3, SPEG, PDP1, SESN1, CSTF3, DHX15, BCLAF3, WDFY3, SPECC1, EPS15, OAT, NEUROG2, NFIB, MFAP3L, ADAMTSL3, EHD4, RAB5B, CDH1, GPM6B, DUSP10, ARL6IP1, NIPA1, EMILIN3, BOK, DLL4, ZNF438, SERTAD2, MOXD1, PDZK1IP1, EFR3B, MYB, EYS, UVRAG, CA10, CDH22, MTMR8, HHIP, TGFB3, SMPD1, UBAP2L, TRABD2B, DNAJB2, TRMT11, CYB5D2, KALRN, COLEC11, HOMER2, SLC43A3, CDC20, F2RL1, WDR37, GLUD1, EML4, TNFRSF14, CDR2, BTBD8, DLX2, CENPW, FNDC10, CTSB, CMTM8, CEP170, HEY1, DLX5, RUFY3, VGLL2, PREX2, SRGAP1, KIF26A, NAPEPLD, RBMX, PPHLN1, PLPP1, RYR2, HMGB2, ITFG2, NRXN3, WNT5A, MZT1, FEZF2, MOCS1, WRNIP1, LRP1B, BRD3, SLIT1, TGFBI, TPD52L1, DST, SIX3, NIPAL1, DNAJC13, CCDC71L, ARL4A, PRKAR1B, FOSL2, PCMTD2, CYBB, ASCC3, ARNT2, RHOV, PCDH9, PCSK6, ZEB2, KCNIP4, CCNG1, MT-ND6, CHID1, TMEM132C, PLS3, HHEX, MAFA, ZDHHC20, G6PC2, OVOL2, POU3F2, CNTN3, PRTG, BNIP3, RIC3, HMGA2, PODXL, TSHZ2, BMP2, RFTN1, DHDH, PTPN21, TDRD7, THADA, DMRTB1, GM2A, ATXN1, PPM1F, SLC16A1, TMSB15B, ANOS1, GSTA2, SPOCK3, ACADSB, CYB5R4, SACK1D, MTAP, ZCCHC24, CDKN1A, GRID2, WIPI1, SMARCA2, SLC44A5, CENPE, MBLAC2, TTBK1, MEIKIN, JADE2, ZSWIM1, GJA1, SNX8, GPR137C, ELMOD1, TBC1D23, P4HA2, SNX14, EOMES, CXCL14, CDH13, UFD1, BUB1B, THOC2, SMCR8, LRRC8D, MIIP, CCK, KPNA7, EDARADD, MYO18B, RAG2, JAG2, COL25A1, DMBX1, GYG2, HINT3, BATF3, STARD9, TRMT13, ZBTB38, SLC25A30, POLR1B, MRAS, LRRC73, ADAM12, SALL3, ANKRD10, MYC, SLC30A9, PLEKHA7, SMPD3, CACNG3, SPDYA, MYL3, GTPBP3, RBP5, PLEKHM3, RRM2, DTNB, MTCL1, SYNE1, FGFR1OP2, GCLC, VIRMA, TCF7L2, SFI1, IFT46, HDAC11, INTS2, WDR26, TDRD9, CPEB3, ZBTB24, GNAQ, PKNOX2, DOCK8, WDFY1, TIPE3, FGF8, SOX5, ULK1, FBXO30, NFASC, G2E3, ERC1, NFKBIE, PID1, ETV4, RAC3, VEGFA, GPATCH2L, DYNLT2, ARK2C, AKR1D1, ADAMTS3, IPCEF1, VTN, C6orf132, RIPK1, TMEM17, REEP6, BLOC1S6, MKNK1, PLCL2, SEMA5B, ARX, FOXI2, LRRC71, CPTP, CYP1B1, RNLS, TMEM240, CLN8, MSX1, CCDC191, NKX6-2, ADAP1, EPHB3, CNST, PSEN1, CRIP1, ZHX1, PLEKHF2, PHF2, MAP1A, BASP1, IL18BP, WBP1, SPECC1L, CASD1, PAX3, SEC24D, SMC1B, CCDC88A, KBTBD11, ERC2, FGFBP3, DGKQ, ANKRD6, RIMBP2, WBP2NL, MAP10, PAPPA, MAP3K20, TNFAIP1, SP9, GSDME, PCBP2, FBXO31, ITGA4, ST6GAL2, NKD1, AHRR, PRKD3, NEXN, ZBTB42, TUBA1A, MRAP2, VPS13C, ZNF385D, SKI, SBF2, GINM1, APBA2, MAFG, EBF1, SFPQ, CBLN1, R3HCC1L, DIABLO, PDE10A, TMCC3, SACK1B, TRPC1, TDRP, FOXP2, PLEKHA5, ST3GAL1, NRXN1, ARID1B, PRIMPOL, RASSF9, HS1BP3, KCNK5, SMOC2, INSYN2A, ARHGAP42, SLC24A4, HACD1, ZBTB20, PLK2, JAK3, ATOH8, FERD3L, USP12, ZNF800, FIBCD1, CNKSR3, CLEC19A, MID1, RNF2, RORA, TDRD15, UBXN2A, KIF20B, LDB2, TAB2, RBBP6, VSTM2L, ST8SIA6, GNG4, G3BP1, MOGAT1, CAMKMT, CRMP1, FAM120B, SCD5, ALDH5A1, SOX4, KCNMB4, TEX14, SGK3, MESP1, CXXC5, MIXL1, CLOCK, BAZ1A, PIGB, PARM1, B4GALNT3, ISYNA1, NRP2, SLTM, IRX3, DPYSL4, KIAA0930, MAN1A1, NREP, B3GNT7, STOM, IL17D, SOX12, HTRA1, OBSCN, TPH2, USP13, MLLT11, ME1, CCDC142, EDC4, ID3, RPL22L1, ATPSCKMT, CRACR2B, ADSS1, IL1RAPL2, PLA2G7, GABRB2, PRKACA, SYNDIG1, TOB2, SPINT1, SASH1, SLC52A3, GPC4, CCDC73, KANSL1L, STK38L, NOAZFP, NAA15, ZMYND11, SHTN1, ADCY7, BTBD6, ZNF451, SSX2IP, L3MBTL3, PCP4, SOWAHC, RNF6, CDH4, ARHGAP1, NUP210, GALNT2, NKX2-4, SEMA6A, NME5, HEY2, HECA, SLIT2, TBX6, PLEKHF1, RGS4, ARAP2, CEP112, DYNC1LI2, AKIRIN2, BAHCC1, ANXA2, FIBIN, TMEM170B, FAM135A, NAV3, H1-8, ABCG2, DDIT4, SLC16A9, USP42, TMEM47, ADAMTS9, RYR3, BANK1, FBXL7, NDE1, EVL, MSI2, ABCA7, LSM14A, MEGF11, BBX, NAB1, RAD21, IFT57, TRPS1, MYH9, STRN, STON1, DLAT, VASH2, TSPAN18, ZNF512B, MRPL51, NID1
Column: mmc2.xlsx-Table_S8_-_cN150_DEGs-Gene

Genes (475): SCT, PTGR1, PROS1, KLK3, UTS2B, NMS, NRG3, SLITRK1, AGRN, WNT1, IGF1, SLITRK4, LAMB1, APLN, MPZL1, PLG, GDF5, HSD17B1, LAMA5, WNT8B, DSPP, IL17F, VCAM1, PTGDS, SEMA6A, APOA1, HCRT, PPIA, BMP15, LRFN5, CCL21, FGF3, LTA4H, TNFSF18, SEMA4D, NRXN2, IL22, MDK, PTPRC, ESAM, WNT10A, FLT3LG, NRTN, PDGFB, TNR, IL6, AREG, CCL3, ANGPTL2, SRD5A1, PDGFD, LAMA4, WNT3, C1QL3, COL4A6, HDC, DMP1, SEMA6D, CEL, NFASC, CDH12, GDF11, WNT16, APOE, CDH3, BTC, PTN, PCDHAC2, CRTAM, TENM4, HGF, POSTN, ALDH1A3, TRH, IL11, ADIPOQ, IL13, WNT5A, EREG, CCK, RELN, EGF, ICOSLG, WNT6, TNXB, PROC, PTPRS, SEMA3C, NPFF, PDGFA, CYP17A1, PCDHAC1, IL1B, FLRT1, TNC, SEMA3D, SEMA4C, GDF15, COL4A4, GDF10, HSD17B3, SRD5A2, MIF, COL6A2, PPY, APP, FGF1, PRSS3, THPO, SEMA4A, ALDH1A1, QRFP, TAX1BP3, FGF22, PTH, IL34, WNT11, JAM2, ENHO, RLN3, FGF16, LAMC2, SHH, HSPG2, COL4A3, PTGES, NGF, ENTPD1, ALDH1A2, CD48, NTN1, HLA-DMA, DLL3, GRP, EFNA1, F11R, UCN3, THBS4, DLK1, CD274, CLCF1, SLIT2, L1CAM, TBXAS1, INHBA, FN1, ADCYAP1, PCDHA4, GZMA, TGFB3, APOB, PDGFC, SELPLG, CD6, PRSS2, OXT, DLL4, C5, GDF6, TNN, BMP8B, ADORA3, PRL, UBASH3B, LIPA, IL17C, FGF23, NMU, COL9A3, AKR1D1, IFNW1, PGF, CXCL8, WNT4, INHBB, UCN, IL17A, GDF7, DSC1, C1QL4, SEMA6B, TENM3, IL26, IFNG, JAM3, CD86, EFNA2, IL16, COL2A1, PTGES2, BMP2, SEMA4G, VEGFA, GH1, CCL28, CXCL12, CCL19, WNT7B, NAMPT, GDF2, NPPA, IL10, PSAP, EFNA3, COL6A1, SLITRK5, COL9A1, WNT8A, CDH15, FGF4, HSD17B6, NRG1, DHCR24, IHH, CDH1, SEMA3G, CSF3, SEMA5B, WNT9A, LRRC4B, LAMB3, CRH, NPVF, NTN4, DHH, LAMB2, BMP10, VEGFD, FGF18, PDYN, TNFSF11, SLIT1, CDH4, KNG1, CCL17, JAG2, COL9A2, IBSP, NTF3, TUB, PTGES3, BDNF, MPZ, COMP, CXCL1, PRLH, THBS2, NPS, CNTN1, CCL1, WNT5B, GJA5, COL6A6, PROK1, NECTIN1, WNT2B, DAGLA, NPPB, TENM1, C1QL1, UTS2, CHAD, PMCH, TSHB, WNT7A, SDC2, NCAM2, FGF10, SST, NPY, TNFSF8, FGF9, CLDN11, PCDHA12, RTN4R, GAS6, TNFSF4, INHBE, LAMA1, AVP, ANGPTL4, FGF6, INSL5, CXCL13, XCL1, APELA, OSTN, IGF2, HBEGF, LEP, DPEP2, F2, SPP1, FGF2, CCL26, WNT2, SLITRK3, EDN3, HSD17B12, DDC, PECAM1, COL3A1, CADM3, LAMA2, CLDN3, COL4A5, AGT, FGF5, PTPRM, SEMA3A, CADM1, BMP4, LGALS9, FGF7, ANGPT2, CYP19A1, NRG4, VEGFC, FSHB, CSF1, AMH, EFNA4, ASMT, NEGR1, EDN1, INS, DAGLB, CCL20, CYP11A1, PROK2, C1QL2, LAMA3, THBS3, RBP4, FGF19, CD80, RARRES2, SELE, EDA, PENK, BMP6, VWF, GHRH, NECTIN3, JAG1, COL1A2, CCL13, OCLN, C3, FGF8, THBS1, DHCR7, NCAM1, HLA-DOA, IL4, DLL1, CLDN2, SEMA7A, CALCB, LRRC4C, CD99, NPPC, IL20, LAMC3, LIF, MADCAM1, PCDHA11, LAMC1, ADM, IL2, WNT3A, MMP2, FLRT3, COL1A1, CCL5, COL6A3, GCG, NRXN3, MSTN, POMC, EFNA5, CX3CL1, TULP1, IL15, EFNB3, IL18, CTSG, NRG2, IAPP, GJA1, C4A, FGF20, TENM2, PCDHA2, VIP, PDCD1LG2, FLRT2, HLA-DMB, SLITRK2, TNFSF15, BMP7, PCDHA3, CORT, GRN, GIP, IL19, COL4A2, MAG, CNTF, LRRC4, ANGPTL3, IL7, TAC1, PRNP, LCK, CSPG4, PNOC, BMP5, SEMA3B, INHBC, CD34, KITLG, DPEP1, CD40LG, IL21, DHRS9, GAST, GJA3, COL4A1, SEMA5A, VTN, BMP8A, GJC1, ARTN, VSIR, SLITRK6, EFNB2, CGA, CNTN2, CYP21A2, PCDHA7, CD200, TNFSF13B, SDC1, CD96, SRD5A3, GHRL, TGFB2, EDN2, PYY, TAC3, PTHLH, TGFA, GDF9, UNC5A, ANGPT1, WNT9B, FASLG, GDNF, SEMA3E, CDH2, EFNB1, NPW, CDH5, GAL, NMB, ANGPTL1, SEMA3F, NTS, CLDN1, THY1, EPGN, TGFB1, TGM2, NRXN1
Column: mmc3.xlsx-S10_-_LRI_Scores-Ligand_complex

Genes (413): CCR4, PTPRF, HTR2A, TNFRSF8, PCDHAC2, ACKR1, HTR3A, PLXNB1, ADRA1A, NOTCH2, NPR2, CD74, OPRM1, F2RL3, PROCR, GRM4, CD40, CLSTN2, UNC5B, P4HB, PCDHA4, DSG4, FLT3, PCDHA12, ACKR4, EPHA4, DSCAM, ADIPOR2, ACKR3, ROBO2, NCAM1, PTGER2, EPHA5, RORB, FZD5, KDR, THRB, CD36, NR1H4, HRH3, CNR1, GRM7, IL13RA1, GALR1, CSF1R, PTGDR, PCDHA2, SSTR5, ADRB3, RORC, PLXND1, NLGN1, GRIK2, VIPR2, AR, PCDHA7, LRRTM4, EGFR, F2RL2, ADRA2C, RORA, TBXA2R, RXFP2, IGF1R, PTPRZ1, TNFRSF4, TRHR, NPSR1, FLT4, FLRT1, LTB4R, NEGR1, NTRK1, OPRK1, NMUR2, ESAM, MPZ, LRP8, MRC1, TNFRSF13C, ALK, SV2A, EDA2R, NPR1, GJA3, DRD3, L1CAM, CXCR1, APLNR, MAG, ADCYAP1R1, VIPR1, NTSR1, ADGRG1, LHCGR, OPRL1, CD44, CCR10, CYSLTR2, HRH4, GPR83, CMKLR1, ADORA2B, HTR2B, GALR2, PTH1R, UTS2R, SORT1, PECAM1, TACR3, CD38, CD4, HRH2, IGSF11, HCRTR1, TYRO3, CDH5, NPY2R, ACVR2A, GCGR, CD28, CDH1, CYSLTR1, EPHB6, GRIA1, FZD8, PLXNC1, TSHR, LRRTM1, SDC4, FZD9, EDNRB, SSTR2, ADGRL3, ADORA1, NGFR, ADGRB3, CSF3R, F11R, F2R, UNC5D, CDH3, HTR1F, CRHR1, CHRNA7, PTH2R, CLSTN1, GHR, LRP1, RXFP3, EPHB1, SELE, CMKLR2, CD47, EPHA3, TNFRSF21, LEPR, CD72, PTGER4, GRM1, GPR37, KIT, UNC5C, CADM3, PDGFRA, CADM1, PLXNB2, GRPR, EPHB4, FLT1, SORL1, MET, NPBWR1, PLXNA4, HTR1D, NTNG1, FLRT3, PLXNA2, NPFFR1, CADM4, ESR1, PTGER3, STRA6, CHRM5, CDH2, PCDHA11, HRH1, CHRM2, GRM2, PPARA, NECTIN4, NLGN2, TGFBR2, GRIK1, ADGRB1, EPHA7, MC4R, NMBR, MC1R, ADORA3, CCR6, CTLA4, GPR55, NUCLEOLIN, GJA5, NPFFR2, FZD2, FZD6, GLRA2, CALCRL, ADRA1B, MERTK, JAM3, C3AR1, MAS1, ADRB2, XCR1, CALCR, FZD3, FSHR, UNC5A, GALR3, IL1R2, TNFRSF11B, GHSR, NCAM2, SDC1, SCTR, CLDN2, CCKBR, NTNG2, SV2B, MCAM, CRHR2, ENTPD1, BDKRB1, NTRK2, HTR7, TNFRSF17, GLG1, ADORA2A, FAS, NLGN3, TNFRSF13B, CDH11, HTR3C, GRID2, MC5R, PARD3, CCR1, OPRD1, NRCAM, CCR8, NPY4R, FGFR3, MC3R, PROKR1, CCR7, GPR19, KLRG1, AVPR2, ABCA1, CLSTN3, CX3CR1, GPR37L1, TNFRSF18, PCDHAC1, TEK, EPHB2, OXTR, PRLR, BDKRB2, IL13RA2, HCRTR2, GJA1, PDCD1, F2RL1, NR1I2, HTR1E, GABBR2, QRFPR, NPR3, AVPR1B, GRIK3, SSTR3, MTNR1A, GRIA2, EDNRA, INSR, SELP, NPY5R, CD99, OCLN, ADGRA2, EPHA8, ADRA1D, DRD4, NTRK3, FZD10, ERBB3, ESR2, HTR5A, CDH15, PLXNA1, HTR2C, GLP1R, CD274, TNFRSF11A, TACR1, EPHA2, EPHA1, CLDN1, IGF2R, DSG2, AGTR1, GLP2R, CCKAR, GPER1, GRIA4, CXCR5, ADRA2B, FGFR2, FZD4, CHRM3, TNFRSF25, CXCR4, HTR6, CNTN2, ADGRG6, GHRHR, GJC1, CD244, ADGRL2, NR1H3, MPL, PGR, ALCAM, DAG1, GRM3, CCR5, TLR4, NOTCH1, PTPRM, AVPR1A, GABBR1, ADIPOR1, EDAR, LRRTM3, ACVR2B, SDC3, NECTIN1, PDGFRB, HTR1A, MPZL1, ACKR2, SDC2, NECTIN3, MC2R, FZD7, TACR2, NR3C2, RXFP1, DRD2, CLDN3, ICOS, ADGRB2, SV2C, FGFR1, PTPRD, VCAM1, NPY1R, DRD5, NMUR1, FLRT2, PRLHR, LRRTM2, FZD1, ROBO1, MCHR1, PTPRS, PCDHA3, ADRA2A, CLDN11, BSG, AGTR2, EPB41L1, GRM5, GIPR, DRD1, VLDLR, EPHB3, JAM2, CD99L2, CDH4, GP6, CD200R1, FGFR4, ERBB4, CNR2, ADGRL1, MTNR1B, PTPRC, THRA, HTR4, ADRB1, HTR1B, IL4R, SSTR4, GRIA3, CHRM4, GRM8, SSTR1, C5AR1
Column: mmc3.xlsx-S10_-_LRI_Scores-Receptor_complex

Genes (108): SLC7A9, DLGAP3, FEZF2, BRDT, PHOX2B, ONECUT1, CCDC122, MPZL2, ADAMTSL2, CHAC1, UHRF1, OSR1, S100A14, TH, APELA, STRA8, WNT2B, MPEG1, CDK5R2, ZNF385D, NEFM, ACTG2, GPR65, SYCE3, TEX12, RAD21L1, FCER1G, CCDC152, GPM6A, TPBGL, GBX2, PDPN, RNF212B, SPTLC3, MARCO, TMEM59L, PHGDH, FYB1, TNC, TMEM61, PRDM14, THBS1, TNFRSF6B, XG, ITGB2, TERB2, NCF1, SPDYA, POU3F2, HOXC13, PODXL, SEZ6, ISX, NUSAP1, OTX2, POSTN, CDCA3, IKZF3, TFAP2C, GATA5, CCDC73, CALCB, LMCD1, CDC6, GFRA1, TFAP4, HSPB1, GSTT2B, SLA, TLX3, HOXC12, STMN2, KCNV1, PPP1R1A, CCN2, CDH11, PHOX2A, RFESD, TNNI3, SOX9, HBE1, SUSD4, SCN3B, COL6A1, PTAFR, MC4R, EMX2, PMEL, OLFML3, FBXL16, NOTUM, RAD51AP2, TLX2, TINAGL1, SAMSN1, SYNPO, FBXO47, CHST8, MTNR1A, SPATA22, ATP6V1G3, DCN, GSX1, SOX2, GABRG2, TMEM106C, CPLX1, CENATAC
Column: mmc4.xlsx-S13_-_zNAd_ssGSEA_genes-Gene_Symbol

Paper: PMC13555450
